Paper: PMC11561463
Gene lists read by software from the paper's tables and supplementary files (Rummagene). Names were converted to human gene symbols, whatever the organism studied; row order is not kept.

Column: mmc1.pdf-0-Target; mmc4.pdf-8-Target
Genes (10): MYH7, RPL32, HCN4, TNNT2, ACTN2, CACNA1C, KCNH2, TNNI1, TNNI3, KCNJ2
